Paper: PMC8147054
Gene lists read by software from the paper's tables and supplementary files (Rummagene). Names were converted to human gene symbols, whatever the organism studied; row order is not kept.

Column: life-11-00388.nxml--Gene
Caption: affected functional category, deepening the bioenergetic worsening already initiated by the ATP synthase injury. **Table 1**  Mitochondrial lipoxidized proteins identified with redox proteomics in different cerebral cortex regions affected by aging and AD pathology in different stagesACO2GLUD1MDH2COX5ADLDNDUFS3UQCRC1ATP5F1AATP5F1BATP5HATP5POCKMT1AGLULTUFMHSPD1PARK7SOD2VDAC1
Genes (18): TUFM, MDH2, COX5A, ATP5F1A, SOD2, DLD, NDUFS3, PARK7, ATP5PO, GLUL, HSPD1, ATP5PD, GLUD1, UQCRC1, ACO2, ATP5F1B, CKMT1A, VDAC1
